Paper: PMC10484331
Source: Rummagene, which extracts columns of genes from supplementary tables. Genes are given as human symbols even where the study used another organism, and not in the table's order.

Column: v319.xml-Table_1-HGNC_Gene_Symbol
Genes (34): ABCD1, ABCD3, ACBD5, ACOX1, AGPS, AGXT, AMACR, BAAT, CAT, DNM1L, EHHADH, FAR1, GNPAT, HSD17B4, MFF, PEX1, PEX10, PEX11A, PEX11B, PEX11G, PEX12, PEX13, PEX14, PEX16, PEX19, PEX2, PEX26, PEX3, PEX5, PEX6, PEX7, PHYH, SCP2, TRIM37
